Gene lists read by software from the paper's tables and supplementary files (Rummagene). Names were converted to human gene symbols, whatever the organism studied; row order is not kept.

Genes (10): TLR8, TLR10, TLR5, TLR4, TLR3, TLR7, TLR9, TLR1, TLR2, TLR6
Column: v1.xml-Table_1-TLR

Paper: PMC5290220
